Gene lists read by software from the paper's tables and supplementary files (Rummagene). Names were converted to human gene symbols, whatever the organism studied; row order is not kept.

Genes (78): ACTC1, ACTN4, ADD1, AHSG, APOA1, APOH, ATP5MK, BANF1, C1QBP, C4BPA, CHTOP, DDX21, DDX5, DEK, DHX15, DHX9, DR1, ELAVL1, ERH, ERVMER34-1, FLOT1, FMR1, FOXK1, FUS, FXR1, G3BP2, GAR1, HACD3, HMGB1, HNRNPM, ILF3, KNG1, LARP1, MATR3, MFGE8, MIF, MOV10, MRS2, NACA, NCBP1, NONO, NUDT21, ORM1, PABPC1, PARP1, PBX2, PCBP3, PHB1, PHGDH, PPIA, PRKDC, PSIP1, PTBP1, PTMA, PUF60, RAB15, RALY, RAN, RBBP7, RBM14, RBMX, RCC1, RIF1, RNPS1, SF3A1, SF3B1, SRRM2, SRSF1, SSBP1, TECR, TFAM, TOMM20, TP53, TRA2B, TRIM28, U2AF2, UPF1, XRCC5
Column: ijms-16-25934.nxml--Abbreviation
Caption: from control cells were selected as identities specifically co-immunoprecipitated with NP, as indicated in **Table 1**  Identification of host cellular proteins co-immunoprecipitated with NPPABP1R39L5TRFEILF3HMGB1DHX9CO3TFAMPTBP1ATPARBMXPARP1HPTMATR3ACTCNESTRBM14NACASF3A1NC2ADDX5RFA2BAFHEMOSRRM2PPIARL19IF2B1MOV10ELAV1MPCPKHDR1NC2BRU2AXRCC5ODO2PIMTDEKFETUARALYCPSF5MFGMFUSFBRLPSIP1MDHMRANCHTOPDDX21ERHLC7L2NH2L1LAP2BRSMNPCBP3A1AG1U2AF2LARP1ODB2P53MIFIF4A3C1QBPKCRBKI67CERURENT1SERAPTMARBBP7MGNVTDBFLOT1RUVB2DYL1RCC1DHX15IF2BFMR1CALXFXR1GAR1RAB15TECRPRKDCPUR6GEMI2TOM20CH10TIF1BSSBPNCBP1HACD3C4BPAKNG1USMG5VTNCZCHC3FOXK1NEB2PHBAPOHDX39BRL1D1ACTN4G3BP2SMCE1P66BRNPS1ACL6APBX2RIF1MRPPSA3DCR1ATRA2BRT28PLSTTCOFCC124PUF60TERARU2BSF3B1APOA1SRSF1TCP4NONOADDAAINXHNRPMDJC13

Paper: PMC4661793
